Paper: PMC5052446
Source: Rummagene, which extracts columns of genes from supplementary tables. Genes are given as human symbols even where the study used another organism, and not in the table's order.

Column: main.nxml--Enzyme
Caption: metabolic ratio between the parents and metabolites of each CYP probe drug are described **Table 3**  Effects of Red Ginseng on metabolic ratios of cytochrome P450 probe drugsCYP1A2CYP2C9CYP2C19CYP2D6CYP3A4
Genes (5): CYP1A2, CYP2C19, CYP2C9, CYP2D6, CYP3A4
